Paper: PMC6806529
Source: Rummagene, which extracts columns of genes from supplementary tables. Genes are given as human symbols even where the study used another organism, and not in the table's order.

Column: 40170_2019_Article_201.nxml--hGene
Caption: model in cancer cell lines, as described through the manuscript, are summarized in Table **5**  Literature supporting the yeast phenomic doxorubicin modelMUS81SOD1; CCSHDAC6VPS53ELOVL6SSRP1ACTR2
Genes (37): ACTR2, AMD1, CDK7, CSNK2A2, DBR1, DENR, EEF2, EIF3I, ELAC2, ELOVL6, HARS1, HSPA4, JARID2, KDM2B, METAP1, NCAPD2, NCAPG, NCBP1, NUP155, PHF2, PLAA, RPL13A, RPL32, RPL34, RPS6, SEPTIN6, SMC2, SMS, SSRP1, STRAP, TGS1, TPRKB, UBE2D1, USP22, USP44, VPS53, ZFAND4

Column: 40170_2019_Article_201.nxml--PharmacoDB
Caption: model in cancer cell lines, as described through the manuscript, are summarized in Table **5**  Literature supporting the yeast phenomic doxorubicin modelMUS81SOD1; CCSHDAC6VPS53ELOVL6SSRP1ACTR2
Genes (6): ACTR2, ELOVL6, HDAC6, MUS81, SSRP1, VPS53

Column: 40170_2019_201_MOESM10_ESM.xlsx-Table_S13-hsapiens_homolog_ensembl_gene
Caption: Figure S8. The human homologs, along with functional descriptions, are provided in Additional file **10**  Additional file 10: Table S13. HLD-specific gene deletion enhancement, not associated with ‘shift’ / growth deficiency. Data were selected for yeast-human homologs if the respective YKO/KD strains generated growth curves in both HLD and HLEG media (in the absence doxorubicin), and either of the following two sets of criteria were met: (1) HLD L interaction > 2 and HLEG L interaction < 2; these data were further filtered for HLD L Interaction - HLD L Shift > 4, and are presented in Additional file 1: Figure S8A.; or (2) HLD L Interaction – HLEG L interaction > 4 and HLEG K interaction > - 10; these data were further filtered for HLD L Interaction - HLD L Shift > 4, and are presented in Additional file 1: Figure S8B. Data included in Additional file 1: Figure S8 are indicated in the last column
Genes (248): ABCF2, ABCF2-H2BK1, ACSL3, ACSL4, ACTR5, ADH1A, ADH1B, ADH1C, ADH4, ADH5, ADH6, ADH7, ADSL, AGPAT1, AGPAT2, AIMP1, ARHGAP10, ARHGAP12, ARHGAP15, ARHGAP21, ARHGAP23, ARHGAP26, ARHGAP27, ARHGAP35, ARHGAP42, ARHGAP5, ARHGAP9, ARPC1A, ARPC1B, ASF1A, ASF1B, ATP6V0B, ATP6V1A, ATP6V1C1, ATP6V1C2, BRAP, BRD2, BRD3, BRD4, BRDT, C2orf76, CAP1, CAP2, CCT4, CHURC1-FNTB, CIAPIN1, CLCN1, CLCN2, CLCN3, CLCN4, CLCN5, CLCN6, CLCN7, CLCNKA, CLCNKB, CLPB, CREBBP, CSTF2, CSTF2T, CYB5R4, DCAF13, DDX17, DDX18, DDX21, DDX42, DDX43, DDX46, DDX5, DDX50, DDX53, DDX6, DDX60, DDX60L, DHCR7, DHTKD1, DHX37, DMXL1, DMXL2, DNA2, DOHH, DTYMK, EGR1, EGR2, EGR3, EGR4, EIF1, EIF1B, EIF2B4, EIF3B, EIF3G, EIF6, EMC1, ENPP1, ENPP2, ENPP3, ENPP4, ENPP5, ENPP6, ENPP7, EP300, ERAS, FA2H, FDPS, FDXR, FECH, FNTB, GAPDH, GAPDHS, GEM, GLE1, GRPEL1, GRPEL2, GSS, HMGCS1, HMGCS2, HRAS, HSCB, HSPA9, ISY1, ISY1-RAB43, JAZF1, KDM6A, KDM6B, KLF17, KLF18, KRAS, KRI1, LAS1L, LBR, MAF1, MECOM, MED7, MGMT, MRAS, MRE11, MRM2, MTREX, MVK, NAP1L1, NAP1L2, NAP1L3, NAP1L4, NAT10, NHP2, NOC3L, NRAS, NSFL1C, NUAK1, NUAK2, NUCLEOLIN, OGDH, OGDHL, OPHN1, OPLAH, OSBPL10, OSBPL11, OSBPL5, OSBPL8, OSBPL9, PCSK9, PELO, PEX14, PIGL, PLRG1, POLD1, POLE, POLR2H, POLR3K, PPP1CA, PPP1CB, PPP1CC, PRDM13, PRDM16, PRKAA1, PRKAA2, PSMC2, PUS7, PUS7L, PYGB, PYGL, PYGM, RAD50, RAD52, RALA, RALB, RASL11A, RASL11B, RASL12, REM1, REM2, RERGL, RHEB, RHEBL1, RPIA, RPL13, RPL17, RPL17-C18orf32, RPL18A, RPL29, RPL9, RPP30, RPS14, RPS27, RPS27L, RRAD, RRAS, RRAS2, RSL24D1, SAMM50, SBDS, SEC11A, SEC11C, SEC63, SHQ1, SIGMAR1, SKIC2, SLC13A1, SLC13A2, SLC13A3, SLC13A4, SLC13A5, SLC25A1, SLC25A31, SLC25A4, SLC25A5, SLC25A6, SPCS3, SRPRA, STX5, TAMM41, TANGO6, TIMM50, TM7SF2, TRMT5, TRMT6, TYMS, UBL5, UBXN2A, UBXN2B, USP10, UTP23, UTP3, UTY, WDR43, WDR83, WT1, XPR1, YARS1

Column: 40170_2019_201_MOESM10_ESM.xlsx-Table_S13-external_gene_name_Human
Genes (247): ABCF2, ACSL3, ACSL4, ACTR5, ADH1A, ADH1B, ADH1C, ADH4, ADH5, ADH6, ADH7, ADSL, AGPAT1, AGPAT2, AIMP1, ARHGAP10, ARHGAP12, ARHGAP15, ARHGAP21, ARHGAP23, ARHGAP26, ARHGAP27, ARHGAP35, ARHGAP42, ARHGAP5, ARHGAP9, ARPC1A, ARPC1B, ASF1A, ASF1B, ATP6V0B, ATP6V1A, ATP6V1C1, ATP6V1C2, BRAP, BRD2, BRD3, BRD4, BRDT, C2orf76, CAP1, CAP2, CCT4, CHURC1-FNTB, CIAPIN1, CLCN1, CLCN2, CLCN3, CLCN4, CLCN5, CLCN6, CLCN7, CLCNKA, CLCNKB, CLPB, CREBBP, CSTF2, CSTF2T, CYB5R4, DCAF13, DDX17, DDX18, DDX21, DDX42, DDX43, DDX46, DDX5, DDX50, DDX53, DDX6, DDX60, DDX60L, DHCR7, DHTKD1, DHX37, DMXL1, DMXL2, DNA2, DOHH, DTYMK, EGR1, EGR2, EGR3, EGR4, EIF1, EIF1B, EIF2B4, EIF3B, EIF3G, EIF6, EMC1, ENPP1, ENPP2, ENPP3, ENPP4, ENPP5, ENPP6, ENPP7, EP300, ERAS, FA2H, FDPS, FDXR, FECH, FNTB, GAPDH, GAPDHS, GEM, GLE1, GRPEL1, GRPEL2, GSS, HMGCS1, HMGCS2, HRAS, HSCB, HSPA9, ISY1, ISY1-RAB43, JAZF1, KDM6A, KDM6B, KLF17, KLF18, KRAS, KRI1, LAS1L, LBR, MAF1, MECOM, MED7, MGMT, MRAS, MRE11, MRM2, MTREX, MVK, NAP1L1, NAP1L2, NAP1L3, NAP1L4, NAT10, NHP2, NOC3L, NRAS, NSFL1C, NUAK1, NUAK2, NUCLEOLIN, OGDH, OGDHL, OPHN1, OPLAH, OSBPL10, OSBPL11, OSBPL5, OSBPL8, OSBPL9, PCSK9, PELO, PEX14, PIGL, PLRG1, POLD1, POLE, POLR2H, POLR3K, PPP1CA, PPP1CB, PPP1CC, PRDM13, PRDM16, PRKAA1, PRKAA2, PSMC2, PUS7, PUS7L, PYGB, PYGL, PYGM, RAD50, RAD52, RALA, RALB, RASL11A, RASL11B, RASL12, REM1, REM2, RERGL, RHEB, RHEBL1, RPIA, RPL13, RPL17, RPL17-C18orf32, RPL18A, RPL29, RPL9, RPP30, RPS14, RPS27, RPS27L, RRAD, RRAS, RRAS2, RSL24D1, SAMM50, SBDS, SEC11A, SEC11C, SEC63, SHQ1, SIGMAR1, SKIC2, SLC13A1, SLC13A2, SLC13A3, SLC13A4, SLC13A5, SLC25A1, SLC25A31, SLC25A4, SLC25A5, SLC25A6, SPCS3, SRPRA, STX5, TAMM41, TANGO6, TIMM50, TM7SF2, TRMT5, TRMT6, TYMS, UBL5, UBXN2A, UBXN2B, USP10, UTP23, UTP3, UTY, WDR43, WDR83, WT1, XPR1, YARS1
